Paper: PMC10277493
Source: Rummagene, which extracts columns of genes from supplementary tables. Genes are given as human symbols even where the study used another organism, and not in the table's order.

Column: fmed-10-1168625.pdf-1-Biomarker
Genes (5): IL18 MMP9 MMP13 SELE MMP8
